Source: Rummagene, which extracts columns of genes from supplementary tables. Genes are given as human symbols even where the study used another organism, and not in the table's order.

Genes (39): ASL EGF RPS6KA3 MUTYH MTHFR TF FAH TM6SF2 SQSTM1 CP ABCB4 G6PC1 HNF1A FANCL CHEK2 BRCA2 PNPLA3 XPC GBE1 RTEL1 FANCA ALDOB TP53 TSC1 MBOAT7 CFTR SDHC TINF2 CDKN2A SMAD4 SYNE2 SERPINA1 ATM RB1 APOB DMD TERT ATP7B SDHB
Column: 41598_2019_39998_MOESM1_ESM.docx-4-variable
Caption: The WES sequencing and analytical pipeline is presented in Supplementary Fig. **1**  Supplementary material

Genes (172): FTL RAD50 TSC1 PLIN1 VHL SDHAF2 PMS2 ABHD5 TM6SF2 RUNX1 XPC HNF1A FANCA FAH NBN BARD1 PEG3 PTPN3 RPS6KA3 GATA2 CDK4 MEN1 MBOAT7 ERCC3 TINF2 RAD51B PTCH1 GCKR PCSK7 GAR1 DMD DOCK2 TFR2 RAD51C RECQL4 ASL CDKN2A ATP7B MTHFR HJV GNPAT GBE1 IRF2 SUFU FANCG SMARCA4 PRKAR1A HFE DDB2 BRCA2 XRCC1 MSH6 TP53 CEBPA AXIN1 MERTK ABCB4 SYNE2 FANCD2 TMC4 DICER1 FANCL SDHA POT1 ASPM ATF6 SH2B3 NR4A1 ERCC5 VEGFA ALMS1 RPL22 WRN G6PC1 MAX MET TERF2IP LYPLAL1 KEAP1 ATM CTNNB1 NOTCH1 XRCC3 TSC2 FH TMEM127 IFNL3 WT1 RTEL1 BAP1 PTPRB BMPR1A ACVR2A DEPDC5 SDHB FOXO1 TERF2 SDHD HAMP NF2 NF1 PNPLA2 BLM ARID2 CFTR ATP10B WRAP53 MYC FANCI FANCC MUTYH CDKN1A NHP2 NFE2L2 NAV3 CP DKC1 CHEK2 SLC25A13 XRCC2 FANCE SMAD4 EPCAM FANCF ARID1A CDH1 SMARCB1 ERCC1 APC JAK3 TRIB1 ALK EGF APOB PKHD1 MSH2 ALDOB BMP6 SLC40A1 PALB2 ALB CDC73 BRCA1 SERPINA1 RAD51D MLH1 MRE11 PHOX2B LIPA CDKN1C RET LIPE SDHC XPA STK11 FAT4 TERT CDK12 RB1 ERCC2 TF KLF6 MAP1B BRIP1 FANCM MICA SQSTM1 PNPLA3 PAX5 ERCC4 LPIN1 PTEN
Column: 41598_2019_39998_MOESM2_ESM.xls-Candidate_genes-Gene
Caption: Dataset 1

Genes (176): CDK12 SDHA GAR1 FANCG DMD PTEN WT1 ALMS1 ERCC1 RPL22 CDK4 IRF2 NOTCH1 KMT2D HJV RAD51D CFTR SLC11A2 FANCD2 FANCL BMPR1A PAX5 ALK HFE BRCA2 LIPA BLM TM6SF2 ALB KLF6 PEG3 HAMP ERCC2 CHEK2 VHL XRCC1 NHP2 ERCC4 PCSK7 PTPN3 MERTK PNPLA3 MTTP MLH1 PTCH1 MAX XRCC3 NBN DOCK2 PMS2 TP53 SYNE2 APC ATM NFE2L2 SMAD4 PNPLA2 XPA SLC25A13 TSC1 CDKN2A ATP10B NAV3 G6PC1 TERT ASL PLIN1 GCKR CDC73 PRKAR1A JAK3 TSC2 RTEL1 GBE1 NF1 FANCC TMC4 DGUOK CDH1 LIPE G6PD GATA2 BRIP1 FANCA PTPRB VEGFA SDHD SDHC MET SLC40A1 TERF2 TF RET CDKN1C SERPINA1 FANCM PHOX2B IFNL3 FAT4 CP ARID1A ERCC3 ALDOB FANCI EGF KEAP1 HNF1A RUNX1 ABCB4 BMP6 FANCE FOXO1 MBOAT7 WRN MTHFR ARID2 PALB2 ACVR2A XRCC2 SMARCB1 WRAP53 DDB2 TERF2IP FANCF CTNNB1 RAD51C TFR2 NF2 FH LPIN1 XPC AXIN1 FAH RB1 ERCC5 RECQL4 TMEM127 MSH6 ABHD5 RPS6KA3 BAP1 MICA STK11 DEPDC5 MYC SDHAF2 BRCA1 APOB SH2B3 CEBPA MUTYH PKHD1 TRIB1 ASPM SDHB SMARCA4 MEN1 CDKN1A MRE11 MAP1B EPCAM BARD1 POT1 LYPLAL1 FTL GNPAT DICER1 SUFU ATP7B FECH RAD50 MSH2 TINF2 ATF6 CCND1 RAD51B
Column: 41598_2019_39998_MOESM2_ESM.xls-Candidate_genes-Gene_ID
Caption: Dataset 1

Genes (32): EGF SERPINA1 MUTYH TP53 GBE1 FAH TERT CHEK2 HNF1A FANCL DMD TINF2 SDHC ATM TF SQSTM1 APOB ALDOB CDKN2A BRCA2 ABCB4 RPS6KA3 ATP7B SDHB G6PC1 CFTR MTHFR ASL CP SYNE2 XPC FANCA
Column: 41598_2019_39998_MOESM2_ESM.xls-Pathogenic-SYMBOL
Caption: Dataset 1

Genes (11): TSC1 SMAD4 RTEL1 RB1 SQSTM1 NF2 TERF2 MBOAT7 STK11 TSC2 APOB
Column: 41598_2019_39998_MOESM2_ESM.xls-Rare_likely_path_enriched_genes-SYMBOL; 41598_2019_Article_39998.nxml--Gene
Caption: Dataset 1

Paper: PMC6403344
